Paper: PMC5385341
Gene lists read by software from the paper's tables and supplementary files (Rummagene). Names were converted to human gene symbols, whatever the organism studied; row order is not kept.

Column: fgene-08-00041.nxml--Gene
Caption: Table **1**  The association of expression of beta cell disallowed genes in human islets with type 2 diabetes statusIGF1MGLLCXCL12IGFBP4SMOC2SLC16A1
Genes (6): IGFBP4, CXCL12, SMOC2, SLC16A1, IGF1, MGLL
